Paper: PMC13777118
Source: Rummagene, which extracts columns of genes from supplementary tables. Genes are given as human symbols even where the study used another organism, and not in the table's order.

Column: pone.0360502.s003.xlsx-Sheet1-SEA_130
Genes (130): ACE2, ACER2, ACHE, AKR1B10, AKR1C1, ALOX5, AOC2, BCHE, CACNA1B, CALM1, CAPN2, CBS, CDC25A, CDC25B, CDC25C, CES1, CES2, CETP, CFTR, CHRM1, CHRM2, CHRM5, CISD1, CMA1, CNOT7, CNR1, CNR2, CTBP2, CTRB1, CTSG, CTSH, CTSK, CYP2D6, DAGLA, DAO, EPHX1, EPOR, FAAH, FABP2, FDFT1, FDPS, FFAR1, FFAR4, FOLH1, FSHR, FUT7, GABBR1, GABBR2, GGPS1, GLRA3, GLRB, GLS, GPR174, GPR18, GPR34, GPR35, GPR84, GRM2, GRM3, GRM7, GRM8, HCAR3, HSD17B3, ICMT, KCNK2, KDM6B, LPAR1, LPAR2, LPAR3, LPAR5, LTA4H, LTB4R, LYPLA1, LYPLA2, MDH1, MGLL, MMP3, MTNR1A, MTNR1B, NAAA, NR5A1, NR5A2, OXER1, P2RY10, PLA2G2A, PLA2G2D, PLA2G4A, PLA2G4B, PLA2G5, POLA1, POLB, POLH, POLK, POLL, POLM, PPARA, PPARD, PPARG, PPP1CC, PRKCA, PTAFR, PTGES, PTPRO, RARA, RARB, RIPK1, S1PR1, S1PR2, S1PR3, S1PR4, S1PR5, SCN2A, SCNN1A, SIGMAR1, SLC22A8, SLC6A5, SPHK1, SPHK2, SPR, STS, TAS2R14, THRA, THRB, TLR7, TLR8, TRPM2, TRPV1, UNG, VCAM1, YWHAG

Column: pone.0360502.s003.xlsx-Sheet1-SWISS_TARGET_77
Genes (77): ADAMTS4, ADAMTS5, ADH1A, AGTR1, AGTR2, ALOX15, ALOX5, ALOX5AP, APH1A, APH1B, CCKBR, CDC25B, CDC25C, CHRM1, CHRM2, CPT1A, CPT1B, CTSB, CTSK, CTSS, CYP19A1, DGAT1, DRD2, DRD4, ECE1, EPHX2, GLI1, GLI2, HCRTR2, HDAC1, HDAC3, HDAC6, HTR1A, ICMT, ITGA4, ITGAV, ITGB1, ITGB3, ITGB7, MAOA, MAOB, MAP3K5, MAPK1, MAPK14, MMP2, MMP3, MMP7, MTNR1A, NCSTN, OPRM1, PABPC1, PARP1, PLA2G10, PLA2G2C, PLK1, PPARA, PPARD, PPARG, PSEN1, PSEN2, PSENEN, PTGDR2, PTGES, PTGES2, PTGS2, PTPN1, PTPN2, SHBG, SIGMAR1, SIRT2, SLC6A2, SOAT1, SRD5A1, TBXAS1, TDO2, TOP1, TTR

Column: pone.0360502.s003.xlsx-Sheet1-PharmMapper_Norm_Fit_0_8
Genes (52): ADAM17, AKR1B1, AKR1C2, AKR1C3, ALB, APOA2, AR, AURKA, BACE1, BCHE, BMP2, CA1, CA2, CASP3, CASP7, CCNA2, CDK2, CES1, CFB, CLPP, CMA1, ESR1, ESRRG, F10, F2, FABP4, FKBP1A, GC, GSTP1, HSD17B11, HSP90AA1, KIF11, MAOB, MAPK1, MAPK10, MAPK14, MAPKAPK2, MMP13, NR1I3, PIK3CG, PIM1, PNP, PPIA, PTPN1, RORA, SEC14L2, SNRPA, STS, THRB, TREM1, TTR, TYMS

Column: pone.0360502.s003.xlsx-Sheet1-CHEMBL740
Genes (737): ABCB1, ABCC1, ABCC10, ABCC11, ABCC2, ABCC3, ABCC4, ABCC5, ABCC6, ABCC8, ABCC9, ABHD5, ABL1, ABL2, ACKR2, ACKR3, ACOX1, ADGRG1, ADGRG6, ADPRS, ADRA1A, ADRA1B, ADRA1D, ADRA2A, ADRA2B, ADRA2C, ADRB1, ADRB2, ADRB3, ADRM1, AEBP2, AGPAT1, AGPAT2, AGRN, AKR1B1, AKR1C1, AKR1C2, AKT1, AKT2, AKT3, ALDOC, ANKRD52, ANPEP, AOPEP, APAF1, APOC3, APP, AR, ARAF, ARSA, ART1, ASGR1, ASH2L, ATP6V1C1, AURKA, AURKB, AURKC, AWAT1, AWAT2, BCAT1, BCR, BECN1, BIRC2, BIRC3, BLK, BMP1, BRAF, BRD2, BRD3, BRD4, BTK, C1GALT1, C1S, C2, C3, CA1, CA12, CA13, CA14, CA2, CA3, CA4, CA5A, CA5B, CA6, CA7, CA9, CALM1, CASP3, CASP9, CCDC6, CCL11, CCL17, CCL2, CCL22, CCL5, CCL7, CCN2, CCNC, CCNH, CCNK, CCNO, CCNT1, CCNT2, CCR1, CCR10, CCR2, CCR3, CCR4, CCR5, CCR6, CCR7, CCR8, CCR9, CCRL2, CD207, CD209, CD69, CD74, CDC37, CDK1, CDK10, CDK11B, CDK12, CDK13, CDK14, CDK15, CDK16, CDK17, CDK18, CDK19, CDK2, CDK20, CDK3, CDK4, CDK5, CDK6, CDK7, CDK8, CDK9, CDKN1A, CEP43, CFLAR, CFTR, CHAT, CHST4, CLEC4C, CLEC4E, CLEC4M, CLEC6A, CLEC7A, COMT, COXFA4, COXFA4L2, CPT2, CRABP2, CRAT, CRBN, CRK, CROT, CRYGC, CSF1R, CSK, CST3, CTBP2, CTDSP1, CTRB1, CTRB2, CTRC, CTRL, CTSA, CTSB, CTSC, CTSG, CTSH, CTSK, CTSL, CTSS, CTSV, CUL4A, CX3CL1, CX3CR1, CXCL10, CXCL12, CXCL2, CXCL8, CXCR1, CXCR2, CXCR3, CXCR4, CXCR5, CXCR6, CYCS, CYP1A1, CYP1A2, CYP1B1, CYP2A13, CYP2A6, CYP2A7, CYP2B6, CYP2C18, CYP2C19, CYP2C8, CYP2C9, CYP2D6, CYP2E1, CYP2F1, CYP2J2, CYP2R1, CYP2S1, CYP2U1, CYP2W1, CYP3A4, CYP3A43, CYP3A5, CYP3A7, CYP4A11, CYP4A22, CYP4B1, CYP4F2, CYP4F3, CYP4F8, DDB1, DDIT3, DGAT1, DGAT2, DGAT2L6, DNPEP, DNPH1, DPY30, EED, EGFR, ELAVL3, ELOB, ELOC, ENO1, ENPEP, ERAP1, ERAP2, ERBB2, ERBB3, ERBB4, ESR1, ESYT1, ETV6, EZH1, EZH2, F10, F5, FASN, FCER2, FER, FERMT2, FES, FGF23, FGFR1, FGFR2, FGFR3, FGFR4, FGR, FIBCD1, FOS, FOXC2, FRK, FTO, FYN, GABRR1, GABRR2, GABRR3, GAK, GANC, GNB1, GNG2, GNPAT, GOPC, GPAT3, GPAT4, GPR50, GPRC5A, GPRC5B, GPRC5C, GPRC5D, GPRC6A, GRIA1, GRIA2, GRIA3, GRIA4, GRN, GSAP, GSDMD, GUCY2C, H3C15, H4C1, HCK, HIF1A, HINT1, HK3, HNRNPA2B1, HNRNPC, HPGDS, HRAS, HSP90AA1, HSP90AB1, HSP90B1, HTR1A, HTR1B, HTR1D, HTR1E, HTR1F, HTR2A, HTR2B, HTR2C, HTR3A, HTR3B, HTR3C, HTR3D, HTR3E, HTR4, HTR5A, HTR6, HTR7, HTT, ICMT, IFIH1, IFNA10, IFNA14, IFNA16, IFNA17, IFNA2, IFNA21, IFNA4, IFNA5, IFNA6, IFNA7, IFNA8, IGF1, INCENP, ITGA3, JUN, KCNA1, KCNA10, KCNA2, KCNA3, KCNA4, KCNA5, KCNA6, KCNA7, KCNB1, KCNB2, KCNC1, KCNC2, KCNC3, KCNC4, KCND1, KCND2, KCND3, KCNF1, KCNG1, KCNG2, KCNG3, KCNG4, KCNH1, KCNH2, KCNH3, KCNH4, KCNH5, KCNH6, KCNH7, KCNH8, KCNJ11, KCNJ8, KCNQ1, KCNQ2, KCNQ3, KCNQ4, KCNQ5, KCNS1, KCNS2, KCNS3, KCNV1, KCNV2, KDM8, KDR, KIF5B, KIT, KITLG, KMT2A, KRAS, LAP3, LCK, LCLAT1, LIG4, LIPC, LMNA, LNPEP, LOXL4, LPCAT1, LRAT, LTA, LTB, LTBR, LTC4S, LTF, LVRN, LY75, LYN, MACROD1, MACROD2, MALT1, MAN2B1, MAP1LC3C, MAP2K1, MAP2K3, MAP2K4, MAP2K7, MAP3K8, MAPK1, MAPK10, MAPK8, MAPK9, MARCKS, MARK1, MARK3, MAX, MBL2, MBOAT4, MEN1, MERTK, MET, METAP1, METAP1D, METAP2, MGMT, MOGAT2, MOGAT3, MOS, MPL, MRC1, MT-CO1, MT-CO2, MT-ND1, MT-ND2, MT-ND3, MT-ND4, MT-ND4L, MT-ND5, MT-ND6, MTARC1, MTARC2, MTHFD1, MYB, MYC, MYH14, MYLK3, MYOC, NAT2, NCOA1, NCOA2, NCOA3, NCOA4, NCOR2, NDUFA1, NDUFA10, NDUFA11, NDUFA12, NDUFA13, NDUFA2, NDUFA3, NDUFA5, NDUFA6, NDUFA7, NDUFA8, NDUFA9, NDUFAB1, NDUFAF1, NDUFAF2, NDUFAF3, NDUFAF4, NDUFB1, NDUFB10, NDUFB11, NDUFB2, NDUFB3, NDUFB4, NDUFB5, NDUFB6, NDUFB7, NDUFB8, NDUFB9, NDUFC1, NDUFC2, NDUFS1, NDUFS2, NDUFS3, NDUFS4, NDUFS5, NDUFS6, NDUFS7, NDUFS8, NDUFV1, NDUFV2, NDUFV3, NECTIN1, NIPSNAP3A, NME1, NME2, NPC1, NPC1L1, NPEPL1, NPEPPS, NPPA, NPR1, NPR2, NPR3, NR2C1, NR2C2, NR3C1, NR3C2, NRAS, NSUN2, NSUN5, NSUN6, NTRK1, NTRK2, NTRK3, OARD1, OGA, OGT, OLR1, OPRM1, PAK1, PAK2, PAK3, PARP1, PCIF1, PCK1, PCLAF, PCMT1, PDE6D, PDGFB, PELP1, PF4, PFKP, PGC, PGR, PIK3C2A, PIK3C2B, PIK3C2G, PIP4K2A, PKN1, PKN2, PKN3, PLA2G15, PLA2G4C, PLA2R1, PLCB1, PLCB3, PLCD1, PLCG1, PLCG2, PLIN1, PLIN5, POLA1, POLA2, POLD1, POLD2, POLD3, POLD4, POLE, POLE2, POLE3, POLR3A, PORCN, PPARA, PPARD, PPARG, PPIC, PPP1CA, PRCP, PRIM1, PRIM2, PRKACA, PRKACB, PRKACG, PRKCA, PRKCB, PRKCD, PRKCE, PRKCG, PRKCH, PRKCI, PRKCQ, PRKCZ, PRKD1, PRKD3, PROC, PRTN3, PSAP, PSMA1, PSMA2, PSMA3, PSMA4, PSMA5, PSMA6, PSMA7, PSMA8, PSMB1, PSMB10, PSMB11, PSMB2, PSMB3, PSMB4, PSMB5, PSMB6, PSMB7, PSMB8, PSMB9, PSMC1, PSMC2, PSMC3, PSMC4, PSMC5, PSMC6, PSMD1, PSMD11, PSMD12, PSMD13, PSMD14, PSMD2, PSMD3, PSMD4, PSMD6, PSMD7, PSMD8, PTGES, PTPRC, PTPRCAP, PTPRO, RAF1, RBBP4, RBBP5, RBBP7, REL, RET, RFC5, RHOA, RIN1, RIPK1, RNPEP, RNPEPL1, RORC, ROS1, RPS6KB1, RTN4, RXRA, SC5D, SCP2, SDC4, SEM1, SERPINC1, SERPING1, SHC1, SHC2, SHH, SIAE, SLC34A2, SLCO1B1, SMG1, SMPD2, SNCA, SOAT1, SOAT2, SORT1, SOS1, SRC, SRMS, SRPK2, SSU72, STK24, STK3, STK4, STS, SUZ12, TAB1, TAOK2, TGM2, THPO, THRA, THRB, TM7SF2, TMTC3, TNC, TNF, TNNC1, TNNC2, TNNI2, TNNT3, TRDMT1, UBC, UBE2C, UBE2O, UCHL5, UGT1A1, UGT1A10, UGT1A3, UGT1A4, UGT1A5, UGT1A6, UGT1A7, UGT1A8, UGT1A9, UGT2A1, UGT2A2, UGT2A3, UGT2B10, UGT2B11, UGT2B15, UGT2B17, UGT2B28, UGT2B4, UGT2B7, UQCR10, UQCRB, VEGFC, VHL, WDR5, XIAP, XPNPEP1, XPNPEP2, XPNPEP3, XRCC4, YES1, YWHAB, YWHAG, YWHAH, YWHAZ, ZMYND8

Column: pone.0360502.s003.xlsx-Sheet1-Compound
Genes (934): ABCB1, ABCC1, ABCC10, ABCC11, ABCC2, ABCC3, ABCC4, ABCC5, ABCC6, ABCC8, ABCC9, ABHD5, ABL1, ABL2, ACE2, ACER2, ACHE, ACKR2, ACKR3, ACOX1, ADAM17, ADAMTS4, ADAMTS5, ADGRG1, ADGRG6, ADH1A, ADPRS, ADRA1A, ADRA1B, ADRA1D, ADRA2A, ADRA2B, ADRA2C, ADRB1, ADRB2, ADRB3, ADRM1, AEBP2, AGPAT1, AGPAT2, AGRN, AGTR1, AGTR2, AKR1B1, AKR1B10, AKR1C1, AKR1C2, AKR1C3, AKT1, AKT2, AKT3, ALB, ALDOC, ALOX15, ALOX5, ALOX5AP, ANKRD52, ANPEP, AOC2, AOPEP, APAF1, APH1A, APH1B, APOA2, APOC3, APP, AR, ARAF, ARSA, ART1, ASGR1, ASH2L, ATP6V1C1, AURKA, AURKB, AURKC, AWAT1, AWAT2, BACE1, BCAT1, BCHE, BCR, BECN1, BIRC2, BIRC3, BLK, BMP1, BMP2, BRAF, BRD2, BRD3, BRD4, BTK, C1GALT1, C1S, C2, C3, CA1, CA12, CA13, CA14, CA2, CA3, CA4, CA5A, CA5B, CA6, CA7, CA9, CACNA1B, CALM1, CAPN2, CASP3, CASP7, CASP9, CBS, CCDC6, CCKBR, CCL11, CCL17, CCL2, CCL22, CCL5, CCL7, CCN2, CCNA2, CCNC, CCNH, CCNK, CCNO, CCNT1, CCNT2, CCR1, CCR10, CCR2, CCR3, CCR4, CCR5, CCR6, CCR7, CCR8, CCR9, CCRL2, CD207, CD209, CD69, CD74, CDC25A, CDC25B, CDC25C, CDC37, CDK1, CDK10, CDK11B, CDK12, CDK13, CDK14, CDK15, CDK16, CDK17, CDK18, CDK19, CDK2, CDK20, CDK3, CDK4, CDK5, CDK6, CDK7, CDK8, CDK9, CDKN1A, CEP43, CES1, CES2, CETP, CFB, CFLAR, CFTR, CHAT, CHEK1, CHRM1, CHRM2, CHRM5, CHST4, CISD1, CLEC4C, CLEC4E, CLEC4M, CLEC6A, CLEC7A, CLPP, CMA1, CNOT7, CNR1, CNR2, COMT, COXFA4, COXFA4L2, CPT1A, CPT1B, CPT2, CRABP2, CRAT, CRBN, CRK, CROT, CRYGC, CSF1R, CSK, CST3, CTBP2, CTDSP1, CTRB1, CTRB2, CTRC, CTRL, CTSA, CTSB, CTSC, CTSG, CTSH, CTSK, CTSL, CTSS, CTSV, CUL4A, CX3CL1, CX3CR1, CXCL10, CXCL12, CXCL2, CXCL8, CXCR1, CXCR2, CXCR3, CXCR4, CXCR5, CXCR6, CYCS, CYP19A1, CYP1A1, CYP1A2, CYP1B1, CYP2A13, CYP2A6, CYP2A7, CYP2B6, CYP2C18, CYP2C19, CYP2C8, CYP2C9, CYP2D6, CYP2E1, CYP2F1, CYP2J2, CYP2R1, CYP2S1, CYP2U1, CYP2W1, CYP3A4, CYP3A43, CYP3A5, CYP3A7, CYP4A11, CYP4A22, CYP4B1, CYP4F2, CYP4F3, CYP4F8, DAGLA, DAO, DDB1, DDIT3, DDX6, DGAT1, DGAT2, DGAT2L6, DNPEP, DNPH1, DPY30, DRD2, DRD4, ECE1, EED, EGFR, ELAVL3, ELOB, ELOC, ENO1, ENPEP, EPHB4, EPHX1, EPHX2, EPOR, ERAP1, ERAP2, ERBB2, ERBB3, ERBB4, ESR1, ESRRG, ESYT1, ETV6, EZH1, EZH2, F10, F2, F5, FAAH, FABP2, FABP4, FASN, FCER2, FDFT1, FDPS, FER, FERMT2, FES, FFAR1, FFAR4, FGF23, FGFR1, FGFR2, FGFR3, FGFR4, FGR, FIBCD1, FKBP1A, FOLH1, FOS, FOXC2, FRK, FSHR, FTO, FUT7, FYN, GABBR1, GABBR2, GABRR1, GABRR2, GABRR3, GAK, GANC, GC, GGPS1, GLI1, GLI2, GLRA3, GLRB, GLS, GNB1, GNG2, GNPAT, GOPC, GPAT3, GPAT4, GPR174, GPR18, GPR34, GPR35, GPR50, GPR84, GPRC5A, GPRC5B, GPRC5C, GPRC5D, GPRC6A, GRIA1, GRIA2, GRIA3, GRIA4, GRM2, GRM3, GRM7, GRM8, GRN, GSAP, GSDMD, GSTP1, GUCY2C, H3C15, H4C1, HCAR3, HCK, HCRTR2, HDAC1, HDAC3, HDAC6, HIF1A, HINT1, HK3, HNRNPA2B1, HNRNPC, HPGDS, HRAS, HSD17B11, HSD17B3, HSP90AA1, HSP90AB1, HSP90B1, HTR1A, HTR1B, HTR1D, HTR1E, HTR1F, HTR2A, HTR2B, HTR2C, HTR3A, HTR3B, HTR3C, HTR3D, HTR3E, HTR4, HTR5A, HTR6, HTR7, HTT, ICMT, IFIH1, IFNA10, IFNA14, IFNA16, IFNA17, IFNA2, IFNA21, IFNA4, IFNA5, IFNA6, IFNA7, IFNA8, IGF1, INCENP, ITGA3, ITGA4, ITGAV, ITGB1, ITGB3, ITGB7, JUN, KCNA1, KCNA10, KCNA2, KCNA3, KCNA4, KCNA5, KCNA6, KCNA7, KCNB1, KCNB2, KCNC1, KCNC2, KCNC3, KCNC4, KCND1, KCND2, KCND3, KCNF1, KCNG1, KCNG2, KCNG3, KCNG4, KCNH1, KCNH2, KCNH3, KCNH4, KCNH5, KCNH6, KCNH7, KCNH8, KCNJ11, KCNJ8, KCNK2, KCNQ1, KCNQ2, KCNQ3, KCNQ4, KCNQ5, KCNS1, KCNS2, KCNS3, KCNV1, KCNV2, KDM6B, KDM8, KDR, KIF11, KIF5B, KIT, KITLG, KMT2A, KRAS, LAP3, LCK, LCLAT1, LCN2, LIG4, LIPC, LMNA, LNPEP, LOXL4, LPAR1, LPAR2, LPAR3, LPAR5, LPCAT1, LRAT, LTA, LTA4H, LTB, LTB4R, LTBR, LTC4S, LTF, LVRN, LY75, LYN, LYPLA1, LYPLA2, MACROD1, MACROD2, MALT1, MAN2B1, MAOA, MAOB, MAP1LC3C, MAP2K1, MAP2K3, MAP2K4, MAP2K7, MAP3K5, MAP3K8, MAPK1, MAPK10, MAPK14, MAPK8, MAPK9, MAPKAPK2, MARCKS, MARK1, MARK3, MAX, MBL2, MBOAT4, MDH1, MEN1, MERTK, MET, METAP1, METAP1D, METAP2, MGLL, MGMT, MMP13, MMP2, MMP3, MMP7, MOGAT2, MOGAT3, MOS, MPL, MRC1, MT-CO1, MT-CO2, MT-ND1, MT-ND2, MT-ND3, MT-ND4, MT-ND4L, MT-ND5, MT-ND6, MTARC1, MTARC2, MTHFD1, MTNR1A, MTNR1B, MYB, MYC, MYH14, MYLK3, MYOC, NAAA, NAT2, NCOA1, NCOA2, NCOA3, NCOA4, NCOR2, NCSTN, NDUFA1, NDUFA10, NDUFA11, NDUFA12, NDUFA13, NDUFA2, NDUFA3, NDUFA5, NDUFA6, NDUFA7, NDUFA8, NDUFA9, NDUFAB1, NDUFAF1, NDUFAF2, NDUFAF3, NDUFAF4, NDUFB1, NDUFB10, NDUFB11, NDUFB2, NDUFB3, NDUFB4, NDUFB5, NDUFB6, NDUFB7, NDUFB8, NDUFB9, NDUFC1, NDUFC2, NDUFS1, NDUFS2, NDUFS3, NDUFS4, NDUFS5, NDUFS6, NDUFS7, NDUFS8, NDUFV1, NDUFV2, NDUFV3, NECTIN1, NIPSNAP3A, NME1, NME2, NPC1, NPC1L1, NPEPL1, NPEPPS, NPPA, NPR1, NPR2, NPR3, NR1I3, NR2C1, NR2C2, NR3C1, NR3C2, NR5A1, NR5A2, NRAS, NSUN2, NSUN5, NSUN6, NTRK1, NTRK2, NTRK3, OARD1, OGA, OGT, OLR1, OPRM1, OXER1, P2RY10, PABPC1, PAK1, PAK2, PAK3, PARP1, PCIF1, PCK1, PCLAF, PCMT1, PDE6D, PDGFB, PELP1, PF4, PFKP, PGC, PGR, PIK3C2A, PIK3C2B, PIK3C2G, PIK3CG, PIM1, PIP4K2A, PKN1, PKN2, PKN3, PLA2G10, PLA2G15, PLA2G2A, PLA2G2C, PLA2G2D, PLA2G4A, PLA2G4B, PLA2G4C, PLA2G5, PLA2R1, PLCB1, PLCB3, PLCD1, PLCG1, PLCG2, PLIN1, PLIN5, PLK1, PNP, POLA1, POLA2, POLB, POLD1, POLD2, POLD3, POLD4, POLE, POLE2, POLE3, POLH, POLK, POLL, POLM, POLR3A, PORCN, PPARA, PPARD, PPARG, PPIA, PPIC, PPP1CA, PPP1CC, PRCP, PRIM1, PRIM2, PRKACA, PRKACB, PRKACG, PRKCA, PRKCB, PRKCD, PRKCE, PRKCG, PRKCH, PRKCI, PRKCQ, PRKCZ, PRKD1, PRKD3, PROC, PRTN3, PSAP, PSEN1, PSEN2, PSENEN, PSMA1, PSMA2, PSMA3, PSMA4, PSMA5, PSMA6, PSMA7, PSMA8, PSMB1, PSMB10, PSMB11, PSMB2, PSMB3, PSMB4, PSMB5, PSMB6, PSMB7, PSMB8, PSMB9, PSMC1, PSMC2, PSMC3, PSMC4, PSMC5, PSMC6, PSMD1, PSMD11, PSMD12, PSMD13, PSMD14, PSMD2, PSMD3, PSMD4, PSMD6, PSMD7, PSMD8, PTAFR, PTGDR2, PTGES, PTGES2, PTGS2, PTPN1, PTPN2, PTPRC, PTPRCAP, PTPRO, RAF1, RARA, RARB, RBBP4, RBBP5, RBBP7, REL, RET, RFC5, RHOA, RIN1, RIPK1, RNPEP, RNPEPL1, RORA, RORC, ROS1, RPS6KB1, RTN4, RXRA, S1PR1, S1PR2, S1PR3, S1PR4, S1PR5, SC5D, SCN2A, SCNN1A, SCP2, SDC4, SEC14L2, SEM1, SERPINC1, SERPING1, SHBG, SHC1, SHC2, SHH, SIAE, SIGMAR1, SIRT2, SLC22A8, SLC34A2, SLC6A2, SLC6A5, SLCO1B1, SMG1, SMPD2, SNCA, SNRPA, SOAT1, SOAT2, SORT1, SOS1, SPHK1, SPHK2, SPR, SRC, SRD5A1, SRMS, SRPK2, SSU72, STK24, STK3, STK4, STS, SUZ12, TAB1, TAOK2, TAS2R14, TBXAS1, TDO2, TGM2, THPO, THRA, THRB, TLR7, TLR8, TM7SF2, TMTC3, TNC, TNF, TNNC1, TNNC2, TNNI2, TNNT3, TOP1, TRDMT1, TREM1, TRPM2, TRPV1, TTR, TYMS, UBC, UBE2C, UBE2O, UCHL5, UGT1A1, UGT1A10, UGT1A3, UGT1A4, UGT1A5, UGT1A6, UGT1A7, UGT1A8, UGT1A9, UGT2A1, UGT2A2, UGT2A3, UGT2B10, UGT2B11, UGT2B15, UGT2B17, UGT2B28, UGT2B4, UGT2B7, UNG, UQCR10, UQCRB, VCAM1, VEGFC, VHL, WDR5, XIAP, XPNPEP1, XPNPEP2, XPNPEP3, XRCC4, YES1, YWHAB, YWHAG, YWHAH, YWHAZ, ZMYND8

Column: pone.0360502.s004.xlsx-Sheet1-degree
Genes (10): AKT1, EGFR, ESR1, HRAS, HSP90AA1, JUN, KRAS, MAPK1, SHC1, SRC

Column: pone.0360502.s004.xlsx-Sheet1-MNC; pone.0360502.s004.xlsx-Sheet1-EPC
Genes (10): AKT1, EGFR, ESR1, HRAS, HSP90AA1, JUN, KRAS, MAPK1, NRAS, SRC

Column: pone.0360502.s004.xlsx-Sheet1-Closeness
Genes (10): AKT1, EGFR, ESR1, HSP90AA1, HSP90AB1, JUN, MAPK1, MAPK8, SHC1, SRC
